Paper: PMC10229735
Source: Rummagene, which extracts columns of genes from supplementary tables. Genes are given as human symbols even where the study used another organism, and not in the table's order.

Column: 43032_2022_Article_1130.nxml--Genes
Caption: genes and DEGs (Fig. 4a). The relevant information of CR-DEGs is displayed in Table **2**  Relevant information of CR-DEGsATP7AATP7BSLC31A1LIASLIPT1DBTDLSTDLDDLATPDHA1PDHB
Genes (11): DLAT, ATP7B, DLD, LIAS, SLC31A1, PDHB, PDHA1, ATP7A, DBT, DLST, LIPT1

Column: 43032_2022_1130_MOESM3_ESM.csv--FeatureName
Caption: 5a, the SVM algorithm obtained the highest accuracy when the top 9 genes (PDHA1, SLC**3**)  Supplementary file3 (CSV 0 KB)
Genes (12): DBT, ATP7A, DLD, LIAS, ATP7B, DLAT, DLST, PDHA1, PDHB, LIPT1, SLC31A1, FDX1
